Paper: PMC9352497
Gene lists read by software from the paper's tables and supplementary files (Rummagene). Names were converted to human gene symbols, whatever the organism studied; row order is not kept.

Column: 6084549.f1.docx-0-ID
Caption: Supplementary Table 1: genes positively and negatively related to CKS2  Click here for additional data file
Genes (433): A2M, ABCA6, ABCA8, ABCB1, ABI3BP, ACADL, ACKR1, ACSM1, ACSM5, ADAM33, ADAMTS9, ADCY2, ADCY4, ADH4, ADRA1D, ADRA2A, AFF3, AIMP2, ALDH1A1, ALDH1A2, ANK2, ANKRD35, ANXA9, APOD, AQP1, ARHGAP27, ARHGAP6, ARHGEF10L, ASPA, ASXL3, ATP1A2, ATP1B2, AURKA, AURKB, BAZ2B, BCAS1, BHLHE22, BIRC5, BPI, BUB1, BUB1B, BUB3, C1QTNF7, C1orf21, C6, C7, CA10, CACNA1C, CACNA1G, CACNA1H, CACYBP, CADPS, CAPN5, CCDC170, CCDC178, CCDC181, CCDC33, CCDC69, CCDC80, CCNA2, CCNB1, CCNB2, CCT6A, CD177, CD69, CDC20, CDC25A, CDC25C, CDC45, CDCA3, CDCA5, CDCA8, CDH19, CDK1, CDKN3, CEACAM7, CENPA, CENPN, CH25H, CHAD, CHL1, CHRD, CHST8, CKS1B, CLCA4, CLCF1, CLEC4F, CLIP3, CLU, CNTN4, COL14A1, CPA3, CPED1, CPXM1, CPXM2, CPZ, CREB3L1, CREB3L2, CRISP3, CRISPLD2, CRYM, CSDC2, CTSK, CTTNBP2, CXCL12, CXCR2, CYP2A6, CYP2B6, CYP3A5, CYP4F12, CYS1, DBF4, DDX39A, DEFB124, DEPDC1, DEPDC1B, DIO2, DIO3, DKC1, DLGAP5, DNAH1, DOK5, DOK6, DPT, DSCC1, DUSP1, EBF1, EBNA1BP2, ECHDC2, EDN3, EDNRB, EMCN, EPB41L3, EPB41L4A, EPHA5, ESR1, EXOSC3, F10, F13A1, F7, FAIM2, FAM107A, FAM110B, FAM124B, FAM131B, FAM20A, FAM3D, FANCC, FANCG, FBLN5, FCER1A, FEN1, FGA, FGD5, FGF7, FMO2, FMOD, FOS, FOSB, FREM1, FRMD4B, FRZB, FXYD1, FYCO1, GABRB3, GALNT13, GAS7, GDPD3, GEM, GFRA1, GFRA2, GNG7, GP6, GPR20, GPRASP1, GRID1, GRIN2A, GRM7, GSTM5, GYPC, H6PD, HAND2, HDC, HJURP, HNMT, HPGD, HPSE2, HSPB7, HSPE1, HTR2B, HYLS1, IDUA, IGF2, IGSF5, IGSF9B, IL1R1, IL34, IRAG1, ISLR, ISLR2, ITGA8, JAM2, KALRN, KCNA2, KCND3, KCNIP1, KCNK15, KCNK3, KIAA0408, KIF20A, KIF2C, KIF4A, KIFC1, KPNA2, KRT4, KSR1, LAMA2, LCN6, LDLRAD4, LDOC1, LEFTY2, LHFPL3, LMNB2, LMO2, LMOD1, LONRF2, LRFN5, LRRC2, LRRC4B, LRRC4C, LRRK2, LRRN4CL, LSAMP, LSM4, LSM5, LUM, LYAR, LYNX1, MAD2L1, MAN1C1, MAP6, MASP1, MEF2C, MELK, MFAP4, MIF, MMP19, MMP2, MMRN1, MND1, MRGPRF, MROH7, MRPL13, MRTO4, MS4A2, MYL3, MYO15B, MYOC, NAP1L2, NAP1L3, NBEA, NCAPG, NCAPH, NCBP1, NCLN, NDC80, NDN, NDRG2, NDUFA8, NDUFB9, NEIL3, NME1, NOVA1, NPY5R, NR0B1, NR3C2, NRXN2, NTRK3, NUDT10, NUP37, NYNRIN, OIP5, ORC6, PAICS, PAMR1, PARM1, PBK, PCDHB15, PCDHB4, PCP4, PDGFD, PDGFRA, PDZRN3, PEG3, PENK, PER1, PGR, PIF1, PIK3C2B, PLAC9, PLBD1, PLCXD3, PLEKHH2, PLK1, PNPLA7, PODN, POLD2, POLE3, POLR2D, PPIH, PPP1R3C, PRDM1, PRLR, PROK1, PRPF4, PRRG3, PRSS27, PSAT1, PSMB5, PSMB7, PSRC1, PTGDS, PTGER2, PTH1R, PTPRN2, PTTG1, QPRT, RACGAP1, RAI2, RAN, RANBP1, RAPGEF3, RARRES2, RASGRP2, RASSF2, RBPMS, REG1A, RERG, RGCC, RGS5, RHBDF1, RHOU, RIMBP2, RNASE4, RORB, RPRM, RPS6KA6, RSPO1, RUMY2, S1PR1, SAC3D1, SCGB3A1, SCN7A, SCNN1B, SCNN1D, SCNN1G, SELP, SFRP1, SFRP4, SH3BGRL2, SHMT2, SIGLEC6, SKA1, SLC15A1, SLC18A2, SLC24A3, SLC2A10, SLC46A2, SLC5A4, SLC5A9, SLC7A2, SLC7A3, SLITRK3, SLITRK4, SMPDL3A, SNCAIP, SNED1, SNRPB, SNRPD1, SNRPF, SNRPG, SNTG2, SORBS2, SORCS1, SPAG5, SPATA6, SPC24, SPC25, SPINK5, SPNS2, SSPN, STEAP4, SYNE1, SYTL5, TCEAL2, TCEAL5, THBS3, THOP1, TIMM8A, TMEM130, TMEM132C, TMEM220, TMT1A, TNMD, TPCN1, TPSAB1, TPSG1, TRH, TRHDE, TROAP, TRUB2, TSC22D3, TSFM, TSPYL5, TTK, TWIST2, UBE2C, UBE2S, UBE2T, UBL3, VIPR2, XYLT1, YPEL2, YPEL5, ZBTB16, ZEB1, ZFP36, ZMYND19, ZNF185, ZNF208, ZNF385D, ZNF454, ZNF676
